Paper: PMC12019401 (part 2 of 2)
Gene lists read by software from the paper's tables and supplementary files (Rummagene). Names were converted to human gene symbols, whatever the organism studied; row order is not kept.

Column: 41467_2025_59145_MOESM17_ESM.xlsx-Fig_5c-Unnamed_1
Genes (1353): AACS, AADAT, AANAT, AARS1, AARS2, ABCA1, ABCB1, ABCB4, ABCC1, ABCC4, ABCC5, ACACA, ACACB, ACAD11, ACAD8, ACAD9, ACADL, ACADM, ACADS, ACADSB, ACADVL, ACE, ACHE, ACKR3, ACMSD, ACOX1, ACOX2, ACOX3, ACP6, ACSBG1, ACSBG2, ACSL1, ACSL3, ACSL4, ACSL5, ACSL6, ACSM1, ACSM3, ACSM4, ACSM5, ACSM6, ACSS1, ACSS2, ADA, ADAT3, ADCY1, ADCY2, ADH1A, ADH4, ADIPOQ, ADK, ADO, ADORA3, ADPGK, ADPRM, ADRA2A, ADRA2B, ADRA2C, ADSL, ADSS1, ADSS2, AGO2, AGPS, AGT, AGTR2, AHCY, AHR, AIDA, AIFM1, AIMP1, AIMP2, AIRE, AK2, AK3, AK5, AK7, AK8, AKR1C1, AKR1C2, AKR1C3, AKR1D1, AKT1, ALB, ALDH16A1, ALDH1A1, ALDH1A2, ALDH1A3, ALDH1B1, ALDH1L1, ALDH2, ALDH3A1, ALDH3A2, ALDH7A1, ALDH8A1, ALDH9A1, ALLC, ALOX5, ALOXE3, ALPI, ALPP, AMPD2, ANGPT2, ANPEP, ANXA1, ANXA2, ANXA4, ANXA5, AOC3, AOX1, APC, APEH, APEX1, APLN, APLP1, APLP2, APOA1, APOA2, APOA4, APOB, APOC3, APOD, APOE, APP, APRT, AQP1, AQP3, AQP5, AR, ARL6IP5, ARSH, ASB2, ASCL1, ASL, ASMT, ASNS, ASS1, ATF2, ATIC, ATP5PF, ATRAID, AVP, BAX, BCKDHA, BCKDHB, BCL2, BCL2L1, BCO1, BDKRB1, BDKRB2, BDNF, BGLAP, BIRC5, BMP1, BMP2, BMP4, BMP7, BPNT1, BRD8, BSG, BST1, C3, C3AR1, C5, C5AR1, CA2, CACNA2D1, CALCA, CALD1, CALM1, CANT1, CAPNS1, CARS1, CARS2, CASK, CASP3, CASP9, CASR, CAT, CAV1, CAVIN2, CCDC85B, CCL16, CCL19, CCL2, CCL20, CCL21, CCL25, CCL27, CCL28, CCL5, CCN2, CCNA1, CCND1, CCND2, CCND3, CCNH, CCR1, CCR2, CCR7, CCR8, CD14, CD1A, CD1D, CD33, CD36, CD38, CD40, CD40LG, CD68, CD79A, CD80, CD86, CDA, CDC42, CDH1, CDK2, CDK4, CDK5, CDK6, CDKN1A, CDKN1B, CDS1, CDS2, CDX1, CDX4, CEBPB, CEBPE, CELA1, CERK, CES1, CETP, CFD, CGB1, CGB2, CGB5, CHAT, CHFR, CHGA, CHKB, CHRM2, CHRM3, CHRM4, CHRNA4, CHST3, CKB, CKM, CKMT1B, CKMT2, CLEC3B, CLIP1, CLTC, CNOT1, CNOT10, CNOT11, CNOT12, CNOT2, CNOT3, CNOT4, CNOT6, CNOT6L, CNOT7, CNOT9, CNTF, COG2, COL1A1, COL1A2, COMT, COXFA4, CP, CPD, CRABP1, CRABP2, CREB1, CREM, CRH, CRP, CRY1, CRY2, CSF1R, CSF2, CSF3, CTNNB1, CTSC, CTSD, CXCL1, CXCL10, CXCL11, CXCL12, CXCL13, CXCL16, CXCL3, CXCL5, CXCL6, CXCL8, CXCL9, CXCR1, CXCR2, CXCR5, CXCR6, CYB5A, CYB5R1, CYB5R3, CYBA, CYBB, CYC1, CYP11A1, CYP11B1, CYP11B2, CYP17A1, CYP1A2, CYP1B1, CYP20A1, CYP21A2, CYP26A1, CYP26B1, CYP26C1, CYP2A13, CYP2A6, CYP2B6, CYP2C18, CYP2C19, CYP2C8, CYP2C9, CYP2D6, CYP2E1, CYP2J2, CYP3A4, CYP3A43, CYP3A5, CYP3A7, CYP4A11, CYP4A22, CYP4B1, CYP4F2, CYP4F3, CYP7A1, DAB2, DAO, DARS1, DARS2, DBH, DBT, DCK, DCN, DCT, DCX, DDC, DDIT3, DDX21, DDX3X, DDX47, DDX53, DECR1, DERA, DGCR2, DGUOK, DHFR, DHRS9, DIMT1, DIS3, DKK1, DLAT, DLD, DLST, DMGDH, DMRTA1, DNA2, DNMT3B, DNTT, DPH6, DPP4, DPYD, DPYS, DRC8, DRD2, DRD3, DRD4, DRD5, DUT, E2F1, ECHS1, EDN1, EDNRB, EEF1A2, EEF1E1, EFNA5, EGF, EGFR, EGR1, EGR2, EHHADH, EIF4B, EIF4E, EIF4G1, ELANE, ELN, ELOVL1, ELOVL6, EMP2, ENG, ENO1, ENO2, ENO3, ENPP1, ENPP3, ENTPD1, ENTPD2, ENTPD3, ENTPD7, ENTPD8, EP300, EPO, EPRS1, ERBB2, ERCC5, ERI1, ERO1B, ERRFI1, ESR1, ETFB, ETS1, ETV3, EXOSC1, EXOSC2, EXOSC3, EXOSC4, EXOSC5, EXOSC6, EXOSC7, EXOSC8, EXOSC9, F2, F3, FABP1, FABP4, FABP5, FABP6, FADS2, FAM184B, FANCD2, FARS2, FARSA, FARSB, FBP1, FBP2, FDFT1, FDX1, FDXR, FGF1, FGF10, FGF2, FGF4, FGF8, FLAD1, FLG, FLT3, FMO3, FN1, FOLR2, FOS, FOXA2, FOXM1, FOXP3, FPR1, FPR2, FPR3, FSCN1, FSHB, FSHR, FST, FTHL17, FTL, FTMT, FUS, FUT4, G6PD, GAL, GALR1, GALR2, GALR3, GAPDH, GART, GATA2, GATA4, GATA6, GC, GCDH, GCG, GCH1, GCHFR, GCSH, GDA, GDF15, GDNF, GFAP, GFER, GJA1, GLI2, GLRA1, GLRA2, GLRA3, GLRB, GLTP, GMPR, GMPR2, GMPS, GNAI2, GNG13, GNMT, GNPAT, GNRH1, GOT1, GOT2, GPD2, GPER1, GPLD1, GPR17, GPRC5A, GPRC5B, GPRC5C, GPT, GPT2, GPX2, GRIK1, GRIK2, GRIK3, GRIK5, GRIN1, GRIN2A, GRIN2B, GRIN2C, GRIN3A, GRIN3B, GRINA, GRM3, GRN, GSR, GSTA1, GSTA2, GSTA3, GSTP1, GTPBP1, GUSB, GYPA, GYPE, GYS1, GYS2, HAAO, HADHA, HADHB, HAO1, HAS1, HAS2, HASPIN, HBG1, HBG2, HBZ, HCAR2, HDAC3, HDAC9, HEBP1, HES1, HINT1, HLCS, HMGCR, HMOX1, HNF1B, HNF4A, HOMER2, HOXA1, HOXA2, HOXA3, HOXA4, HOXA5, HOXB1, HOXB2, HOXB4, HOXB5, HOXB6, HOXB8, HOXB9, HOXC4, HOXC6, HOXD1, HOXD11, HOXD4, HOXD9, HP, HPD, HPRT1, HPX, HRAS, HRH3, HRH4, HSD11B2, HSD17B1, HSD17B2, HSD17B3, HSD17B6, HSD3B1, HSD3B2, HSPA1B, HSPBP1, HTR1A, HTR1B, HTR1E, HTR2B, HTR2C, HTR3A, HTR5A, IARS1, IARS2, ICAM1, ICAM3, IDE, IDH3A, IFI27, IFIH1, IFIT3, IFIT5, IFNA1, IFNG, IGF1, IGFBP2, IGFBP3, IGFBP4, IGFBP5, IGFBP6, IL10, IL17A, IL17F, IL18, IL1A, IL1B, IL2, IL22, IL3, IL4, IL4I1, IL5, IL6, IL6R, IMPDH1, IMPDH2, INHA, INHBE, IRF1, IRF9, ISG15, ISL1, ITGAL, ITGAM, ITGAX, ITGB2, ITPA, IVD, IVL, JUN, JUNB, JUP, KARS1, KCNJ2, KDM1A, KDR, KEAP1, KIT, KITLG, KLF4, KLF5, KLHL11, KLRB1, KLRK1, KMO, KMT2E, KNG1, KRT10, KRT13, KRT14, KRT16, KRT18, KRTAP4-6, KTI12, KYAT1, KYAT3, KYNU, L2HGDH, LAMB1, LARS1, LARS2, LBP, LBX1, LCAT, LCN2, LCP2, LDHA, LDHAL6A, LDHAL6B, LDHB, LDHC, LEP, LEPR, LGALS9, LHCGR, LIAS, LIF, LIG1, LIG3, LIG4, LIPG, LPA, LPAR1, LPAR2, LPAR3, LPCAT3, LPL, LPO, LRAT, LRIF1, LRP8, LRRC74A, LSM1, LSM3, LSM4, LSM5, LSM6, LTB4R, LTF, LYLDT1, LYPLA1, LYVE1, LYZ, M6PR, MADD, MAOA, MAOB, MAP2, MAP2K1, MAP3K14, MAPK1, MAPK10, MAPK3, MAPK7, MAPK8, MAPK8IP3, MARS2, MBD2, MBD4, MC2R, MCCC1, MCCC2, MCL1, MCM6, MCM7, MCM8, MDK, ME3, MEF2C, MEIS1, MFN2, MGAT5, MGMT, MGP, MICAL1, MKNK1, MLXIPL, MLYCD, MMP1, MMP14, MMP2, MMP3, MMP7, MMP9, MMUT, MNAT1, MNX1, MPG, MPO, MRPS12, MRPS16, MSX1, MSX2, MTAP, MTHFR, MTNR1A, MTNR1B, MTO1, MTOR, MTRR, MUC2, MYB, MYC, MYCN, MYF6, MYOCD, MYOD1, MYOG, NADSYN1, NAGS, NANOG, NANOS2, NAPEPLD, NARS1, NARS2, NBN, NCAM1, NCF1, NCF2, NCOA3, NCOR1, NDUFA1, NDUFA10, NDUFA11, NDUFA12, NDUFA2, NDUFA5, NDUFA7, NDUFA8, NDUFA9, NDUFAB1, NDUFAF4, NDUFB1, NDUFB10, NDUFB11, NDUFB2, NDUFB3, NDUFB4, NDUFB5, NDUFB6, NDUFB7, NDUFB8, NDUFB9, NDUFC2, NDUFS1, NDUFS2, NDUFS3, NDUFS4, NDUFS5, NDUFS6, NDUFS7, NDUFS8, NDUFV1, NDUFV3, NES, NEUROD1, NFATC4, NFE2, NFKB1, NFKBIA, NGF, NKX2-2, NLRP3, NMNAT1, NMNAT2, NMNAT3, NNT, NOG, NOS1, NOS2, NOS3, NOSTRIN, NOX1, NPAS2, NPB, NPBWR1, NPBWR2, NPC1L1, NPHS1, NPM1, NPPA, NPR1, NPW, NPY, NPY1R, NPY2R, NPY5R, NQO1, NR0B1, NR1H2, NR2C1, NR2C2, NR2F1, NR3C1, NR3C2, NR4A1, NR4A2, NR6A1, NRDC, NRGN, NRIP1, NRTN, NT5C, NT5C1A, NT5C1B, NT5C2, NT5C3A, NT5E, NT5M, NTF3, NTHL1, NTRK3, NUDT12, NUDT2, NUDT3, NUDT5, NUDT9, ODC1, OGDH, OGG1, OLR1, OPRD1, OPRK1, OPRL1, OPRM1, OR1G1, OTC, OTX2, OXER1, P2RY12, P2RY13, P2RY14, P2RY4, PABPC1, PAGR1, PAIP1, PAM, PAOX, PARN, PARP1, PARS2, PAX2, PBX1, PCBD1, PCBD2, PCK2, PCNA, PCSK7, PCSK9, PCTP, PDCD4, PDE10A, PDE11A, PDE1B, PDE1C, PDE2A, PDE3A, PDE3B, PDE4A, PDE4B, PDE4C, PDE4D, PDE7A, PDE7B, PDE8B, PDHA1, PDHB, PDHX, PDK2, PDK3, PDK4, PDPK1, PDX1, PDYN, PDZD2, PENK, PFKM, PGK1, PGK2, PGR, PHEX, PHGDH, PIGR, PIK3C2A, PIK3CA, PIK3CB, PIK3CD, PIK3CG, PIK3R2, PIK3R3, PIK3R5, PIM1, PIPOX, PITX2, PKLR, PKM, PLA2G1B, PLA2G2A, PLA2G4A, PLA2G7, PLAAT4, PLAT, PLAU, PLAUR, PLCG2, PLD1, PLD2, PLG, PLTP, PMCH, PML, PNOC, PNP, POLA1, POLA2, POLB, POLD3, POLD4, POLG, POLH, POLI, POLM, PON1, POSTN, POU3F4, PPARA, PPARD, PPARG, PPAT, PPBP, PPCS, PPIG, PPL, PPOX, PPY, PRDM2, PRDX2, PRDX6, PRIM1, PRKAA1, PRKAA2, PRKAB1, PRKAB2, PRKAG1, PRKAG2, PRKAG3, PRKAR2A, PRKAR2B, PRKCB, PRL, PRODH, PRPS1, PRPS2, PRSS8, PRTFDC1, PSAPL1, PSEN1, PSMD2, PTGDR2, PTGDS, PTGER3, PTGES, PTGS1, PTGS2, PTH, PTK2, PTK7, PTPA, PXYLP1, PYGB, PYGL, PYGM, PYY, QDPR, QSOX1, RAB1B, RAC1, RAET1E, RAET1G, RAET1L, RAF1, RALA, RARA, RARB, RARRES1, RARS1, RARS2, RB1, RBFOX3, RBL2, RBP1, RBP2, RBP4, RCOR1, RDH10, RDH14, RDH16, RDH5, RELA, RELB, RELN, REN, RET, RETN, REV1, RFX1, RHEB, RHOA, RIGI, RNASEH2A, ROCK1, ROCK2, RORA, RORB, RORC, RPA3, RPL11, RPL37A, RPL8, RPL9, RPLP0, RPS15, RPS16, RPS20, RRBP1, RUNX2, RXFP3, RXFP4, RXRA, RXRB, RXRG, S1PR1, S1PR2, S1PR3, S1PR4, S1PR5, SAFB, SARS2, SCCPDH, SCD, SDHA, SDHB, SDHC, SDHD, SEPHS1, SERPINA6, SERPINE1, SFTPA2, SFTPC, SFTPD, SHBG, SHH, SIN3A, SINHCAF, SLC10A2, SLC16A10, SLC17A1, SLC17A3, SLC18A3, SLC1A1, SLC22A11, SLC22A12, SLC22A6, SLC22A8, SLC25A17, SLC25A3, SLC25A4, SLC26A4, SLC27A2, SLC27A5, SLC29A2, SLC29A3, SLC29A4, SLC2A4, SLC2A9, SLC38A4, SLC3A1, SLC43A1, SLC43A2, SLC45A2, SLC5A12, SLC5A5, SLC6A19, SLC6A4, SLC7A5, SLC7A8, SLC8A1, SLCO1A2, SLCO1B1, SLURP1, SMAD2, SMC3, SMOX, SNAI1, SNAI2, SNU13, SORT1, SOST, SOX1, SOX2, SOX9, SP1, SPACA5, SPAG8, SPATA7, SPI1, SPN, SPNS1, SPP1, SPRR1B, SQLE, SQOR, SRC, SRD5A1, SRD5A3, SREBF1, SST, SSTR1, SSTR2, SSTR3, SSTR4, SSTR5, ST8SIA4, STAB2, STAM2, STAR, STAT1, STAT2, STAT3, STAT6, STK11, STK36, STRA6, STRA8, STS, SULT4A1, SUMO2, SUOX, SUPT20H, SUZ12, SYP, TAC1, TARS1, TARS2, TAT, TBX5, TDG, TEAD2, TERT, TFAP2A, TFDP1, TFRC, TG, TGFA, TGFB1, TGFB2, TGFB3, TGFBI, TGM1, TGM2, TH, THBD, THBS1, THRA, THRB, THRSP, TIMP1, TK1, TK2, TLR4, TMEFF2, TMEM11, TMEM179, TMPRSS11D, TMSB10, TNC, TNFRSF10B, TNFSF10, TNFSF11, TNFSF13B, TOP1, TOP2A, TOP2B, TP53, TPGS2, TPH1, TPH2, TPK1, TPO, TRH, TRIM24, TRIM61, TRMU, TRPA1, TRPC5, TRPC6, TSC1, TSHB, TSTD1, TTR, TWIST1, TXN, TYMP, TYMS, TYR, UCP1, UCP2, UCP3, UGT1A1, UGT1A10, UGT1A3, UGT1A4, UGT1A5, UGT1A6, UGT1A7, UGT1A8, UGT1A9, UGT2A3, UGT2B10, UGT2B15, UGT2B17, UGT2B4, UGT2B7, UMOD, UNG, UPB1, UPRT, UQCRB, UQCRFS1, UROD, VAX2, VCAN, VDR, VEGFA, WARS1, WARS2, WASL, WNT1, WNT10B, WNT11, WNT2B, WNT3A, WNT4, WNT8A, WNT9B, WT1, XAB2, XAF1, XDH, XPA, XPC, XRN1, YARS1, YARS2, YBX2, YJEFN3, ZBTB16, ZFP42, ZFR, ZNF148, ZNF416, ZNF423, ZNF503, ZNF554, ZP2

Column: 41467_2025_59145_MOESM17_ESM.xlsx-Fig_6g-Unnamed_0
Genes (246): A1BG, A2M, ACAN, ADA2, ADAMTS13, ADGRF5, ADGRG6, AFM, AGT, AHSG, ALB, AMBP, ANGPTL3, ANPEP, AOC1, AOC3, APCS, APMAP, APOB, APOC4, APOD, APOF, APOH, APOM, ATRN, AZGP1, AZU1, BCHE, BPIFB1, BSG, BST1, BTD, C1QA, C1R, C1RL, C1S, C2, C3, C4BPA, C4BPB, C4B_2, C6, C7, C8A, C9, CACNA2D1, CD109, CD14, CD163, CD276, CD34, CD44, CDH11, CDH13, CDH2, CDH5, CDHR2, CEACAM1, CELA3B, CES1, CETP, CFAP95, CFB, CFH, CFHR1, CFHR3, CFHR4, CFHR5, CFI, CFP, CGA, CHL1, CLU, CNDP1, CNTN1, COMP, CP, CPB2, CPN2, CRISP3, CSF1R, CTSD, CTSL, DBH, DSG1, ECM1, EFNA1, ENPP2, ETS2, F10, F11, F12, F13B, F2, F5, FAP, FBLN1, FBLN5, FCGBP, FCN3, FETUB, FGA, FGB, FGFR1, FGG, FLT4, FN1, FUCA2, GC, GNPTG, GOLM1, GP1BA, GP5, GPLD1, GPNMB, GPX3, HEG1, HEXA, HGFAC, HP, HPSE, HPX, HRG, HYOU1, ICAM1, ICAM2, ICOSLG, IGF2R, IGFALS, IGFBP3, IL18BP, ISLR, ITGA6, ITGB3, ITIH1, ITIH2, ITIH3, ITIH4, JCHAIN, KATNBL1, KLKB1, KLRC4, KNG1, LAMC1, LAMP1, LAMP2, LCAT, LCN2, LGALS3BP, LILRA2, LILRB2, LNPEP, LNX2, LPA, LRG1, LRP1, LRRC15, LSAMP, LTF, LUM, LYVE1, MASP1, MASP2, MCAM, MEGF8, MET, MFAP4, MINPP1, MMRN1, MMRN2, MPO, MRC1, MSLN, MST1, NRP1, OLFM1, ORM1, ORM2, PAPPA, PCYOX1, PDE1C, PGLYRP2, PI16, PIGR, PKD1, PLG, PLTP, PLXDC2, PM20D1, PON1, PON3, POSTN, PRCP, PRG4, PROC, PROZ, PSAP, PSG1, PSG2, PSG3, PSG4, PSG9, PTGDS, PTGS1, PTPRK, PVR, PZP, QSOX1, RNASE1, ROBO4, SELENOP, SELL, SELP, SEMA4B, SERPINA1, SERPINA10, SERPINA3, SERPINA4, SERPINA5, SERPINA6, SERPINA7, SERPINC1, SERPIND1, SERPINF1, SERPING1, SHBG, SLC3A2, SOD3, STIM1, SVEP1, TF, TFRC, TGFB1, THBS1, TIMP1, TNC, TNXB, TPP1, TRHDE, TSNAX, VASN, VCAM1, VCL, VNN1, VTN, VWF

Column: 41467_2025_59145_MOESM17_ESM.xlsx-Fig_S1b-group
Genes (647): A1BG, A2M, ABI3BP, ACAN, ACE, ACSL4, ACTB, ACTC1, ACTN1, ACTR2, ACTR3, ADA2, ADAMTS13, ADAMTSL2, ADAMTSL4, ADGRG6, ADH1C, ADIPOQ, AFM, AGT, AHCY, AHSG, AK1, AK4, AKR1B15, AKR1C2, AKR7A2, ALAD, ALB, ALCAM, ALDH1A1, ALDOA, ALDOB, AMBP, AMY2A, ANG, ANGPTL3, ANPEP, ANTXR1, ANTXR2, ANXA1, ANXA2, ANXA5, ANXA7, AOC3, APCS, APEH, APMAP, APOA1, APOA2, APOA4, APOB, APOC1, APOC2, APOC3, APOC4, APOD, APOE, APOF, APOH, APOL1, APOM, APP, ARF3, ARF4, ARHGAP1, ARHGDIB, ARPC2, ARPC3, ARPC4, ARPC5, ART3, ASGR2, ASL, ATF6, ATP5F1B, ATRN, AZGP1, B2M, B4GALT1, BASP1, BCAM, BCHE, BHMT, BLVRB, BPGM, BPIFA1, BPIFB1, BST1, BTD, C1QA, C1QB, C1QC, C1QTNF3, C1R, C1RL, C1S, C1orf56, C2, C3, C4A, C4BPA, C4BPB, C4B_2, C5, C6, C7, C8A, C8B, C8G, C9, CA1, CA2, CA3, CADM1, CALM1, CALR, CAMP, CAP1, CAPN1, CAPNS1, CAPZA1, CAT, CAVIN2, CCL14, CCL15, CCL18, CCL5, CD109, CD14, CD163, CD248, CD44, CD59, CD5L, CD93, CDC42, CDH1, CDH13, CDH2, CDH5, CDH6, CDHR2, CDKL3, CELA2A, CETP, CFB, CFD, CFH, CFHR1, CFHR2, CFHR3, CFHR4, CFHR5, CFI, CFP, CHL1, CKM, CLC, CLEC3B, CLIC4, CLSTN1, CLU, CMPK1, CNDP1, CNTN1, COG4, COL15A1, COL18A1, COL1A1, COL6A1, COL6A2, COL6A3, COLEC11, COMP, CORO1A, CP, CPB1, CPB2, CPN1, CPN2, CPQ, CPS1, CR2, CRHBP, CRISP3, CRP, CRTAC1, CS, CSF1, CSK, CSRP1, CST3, CST6, CSTB, CTBS, CTSB, CTSC, CTSD, CTSG, CTSH, CTSS, CTSZ, CTTN, DAG1, DBH, DBI, DCDC1, DCXR, DDT, DEFA1B, DPEP2, DPP4, DSC2, DSG1, DSG2, DSP, ECM1, EEF1A1, EEF2, EFEMP1, EGFR, EIF5A, ELANE, ENG, ENO1, ENPEP, ENPP2, ERAP1, ERAP2, ESD, EXT2, EXTL2, F10, F11, F12, F13A1, F13B, F2, F5, F7, F9, FABP1, FAH, FAP, FBLN1, FBLN5, FBN1, FCGBP, FCGR3A, FCGRT, FCN2, FCN3, FERMT3, FETUB, FGA, FGB, FGG, FGL1, FGL2, FKBP1A, FLG2, FLNA, FLT4, FN1, FUCA1, FUCA2, GANAB, GAPDH, GC, GDI2, GGH, GLIPR2, GMFG, GNPTG, GOLM1, GOT1, GOT2, GP1BA, GP5, GPI, GPLD1, GPT, GPX3, GRB2, GRN, GSN, GSR, GSTO1, H2AC8, H4C16, H6PD, HABP2, HAGH, HBA2, HBB, HBD, HBG1, HBG2, HBM, HBQ1, HEG1, HEXB, HGFAC, HINT1, HK1, HLA-A, HLA-C, HP, HPD, HPR, HPSE, HPX, HRG, HRNR, HSP90AA1, HSP90AB1, HSP90B1, HSPA5, HSPA8, HSPB1, HSPE1, HSPG2, ICAM1, ICAM2, ICAM3, ICOSLG, IDH1, IGDCC4, IGF2, IGF2R, IGFALS, IGFBP2, IGFBP3, IGFBP4, IGFBP5, IGFBP6, IGFBP7, IGLL1, IGLL5, IL1RAP, IL6ST, ILK, INHBC, ISLR, ITGA1, ITGA2B, ITGB1, ITIH1, ITIH2, ITIH3, ITIH4, ITLN1, ITM2B, JCHAIN, JUP, KIT, KLKB1, KNG1, KPLCE, KPNB1, KPRP, KRT1, KRT10, KRT14, KRT16, KRT17, KRT2, KRT20, KRT33A, KRT5, KRT6B, KRT82, KRT83, KRT9, L1CAM, LAMP1, LASP1, LBP, LCAT, LCN2, LCP1, LDHA, LDHB, LECT2, LGALS1, LGALS3, LGALS3BP, LGALS7B, LGALSL, LILRA3, LMAN1, LMAN2, LMNA, LNPEP, LOC102723407, LPA, LRG1, LRP1, LTA4H, LTBP1, LTF, LUM, LYVE1, LYZ, LZIC, MAN1A1, MAN1C1, MAN2A1, MAPRE2, MARCO, MASP1, MASP2, MB, MBL2, MCAM, MEGF8, MET, MGAT1, MIF, MINPP1, MMP2, MMP9, MMRN1, MMRN2, MPO, MRC1, MRC2, MRPS34, MSN, MST1, MTHFD1, MTPN, MYH9, MYL12B, MYL6, NAGLU, NCAM1, NEO1, NHS, NID1, NME1, NOTCH2, NOTCH3, NRP1, NSF, NUCB1, OAF, OGN, OIT3, OLFM1, ORM1, ORM2, OSMR, P4HB, PA2G4, PAM, PARK7, PCK2, PCOLCE, PCSK9, PCYOX1, PDGFRB, PDIA3, PDLIM1, PEBP1, PEBP4, PEPD, PF4, PFN1, PGAM1, PGD, PGK1, PGLYRP2, PGM2, PHB2, PI16, PIGR, PKM, PLA2G7, PLEK, PLG, PLS3, PLTP, PLXDC2, PM20D1, PNLIP, PNP, PON1, PON3, POSTN, POTEF, PPBP, PPIA, PPIB, PRDX1, PRDX2, PRDX6, PRG2, PRG4, PRKCSH, PRL, PRNP, PROC, PROS1, PROZ, PRSS2, PSAP, PSMA1, PSMA3, PSMA4, PSMA6, PSMB1, PSMB3, PSMB5, PTPRG, PTPRJ, PTPRM, PTPRS, PTPRZ1, PTX3, PVR, PYGB, PZP, QSOX1, QSOX2, RAB1B, RAC3, RAN, RAP1A, RAP1B, RARRES2, RBP4, REG1A, RGS10, RHOC, RNASE1, RNASE4, RNH1, ROBO4, RPN1, RSU1, S100A6, S100A7, S100A8, S100A9, S100P, SAA1, SAA2, SAA4, SCGB3A1, SCGB3A2, SCP2, SEC24B, SELENBP1, SELENOP, SELL, SEMA4B, SERPINA1, SERPINA10, SERPINA11, SERPINA3, SERPINA4, SERPINA5, SERPINA6, SERPINA7, SERPINB1, SERPINC1, SERPIND1, SERPINF1, SERPINF2, SERPING1, SFTPA2, SFTPB, SH3BGRL3, SHBG, SHH, SLC45A1, SLC4A1, SLPI, SNCA, SOD1, SOD2, SOD3, SORD, SP100, SPARC, SPARCL1, SPP1, SPP2, SSC5D, ST13, ST3GAL6, STIP1, STXBP5, SUN3, TAGLN2, TALDO1, TCN1, TF, TFRC, TGFBI, TGM3, TGOLN2, THBS1, THBS4, TIMP1, TIMP2, TKT, TLN1, TMSB4X, TNC, TNXB, TPD52L2, TPI1, TPM3, TPM4, TRHDE, TSKU, TTR, TUBA1C, TUBA4A, TXN, TXNDC5, TXNL1, TYMP, UBA7, UBE2V1, UMOD, VASN, VCAM1, VCL, VCP, VIM, VNN1, VSIG4, VTN, VWF, WARS1, WDR1, YWHAB, YWHAE, YWHAG, YWHAQ, YWHAZ, ZG16B, ZYX

Column: 41467_2025_59145_MOESM17_ESM.xlsx-Fig_S2a-Tag
Genes (555): A1BG, A2M, ABI3BP, ACAN, ACTA2, ACTB, ACY1, ADA2, ADAMTS13, ADAMTSL2, ADAMTSL4, ADGRD1, ADGRL4, ADH1C, ADIPOQ, AFM, AGT, AHNAK, AHSG, ALB, ALCAM, ALDH1A1, ALDOA, AMBP, AMY2A, ANG, ANGPTL3, ANPEP, ANTXR1, ANTXR2, AOC3, APCS, APMAP, APOA1, APOA2, APOA4, APOA5, APOB, APOC1, APOC2, APOC3, APOC4, APOD, APOE, APOF, APOH, APOL1, APOM, APP, ARF4, ARHGAP1, ARID5B, ART3, ASL, ATF6, ATRN, AZGP1, B2M, BCAM, BCHE, BLTP2, BLVRB, BNC2, BPIFB1, BRIP1, BST1, BTD, C1QA, C1QB, C1QC, C1R, C1RL, C1S, C1orf56, C2, C3, C4A, C4BPA, C4BPB, C4B_2, C5, C6, C7, C8A, C8B, C8G, C9, CA1, CA2, CA6, CACNA2D1, CADM1, CALM1, CAMP, CAPN1, CARD9, CAT, CBLN4, CCL14, CCL18, CCL3, CCL5, CD109, CD14, CD163, CD248, CD44, CD59, CD5L, CD93, CDH1, CDH13, CDH2, CDH22, CDH5, CDH6, CDHR2, CDK5RAP2, CETP, CFAP44, CFAP45, CFB, CFD, CFH, CFHR1, CFHR2, CFHR3, CFHR4, CFHR5, CFI, CFP, CFTR, CHL1, CILP, CILP2, CKM, CLEC3B, CLU, CNDP1, CNTN1, COG4, COL18A1, COL1A1, COL6A1, COL6A3, COLEC10, COLEC11, COMP, CORO1A, CP, CPA1, CPA3, CPB2, CPN1, CPN2, CPQ, CR2, CRHBP, CRIM1, CRISP3, CRP, CRTAC1, CSF1, CSF1R, CSK, CST3, CST6, CTBS, CTSB, CTSD, CTSG, DBH, DCDC1, DDT, DEFA1B, DEFB1, DPEP2, DPP4, DRC4, DSC1, DSG1, DSG2, DSP, ECM1, EDNRB, EFEMP1, EGFR, ELANE, ENG, ENO1, ENPEP, ENPP2, ERAP1, ERAP2, ERCC6, EXTL2, F10, F11, F12, F13A1, F13B, F2, F5, F7, F9, FABP1, FAH, FAM161B, FAM20C, FAM3C, FAP, FBLN1, FBLN5, FBN1, FCGBP, FCGR2A, FCGR3A, FCGRT, FCN2, FCN3, FEN1, FETUB, FGA, FGB, FGFR1, FGG, FGL1, FGL2, FLNA, FLT4, FN1, FUCA1, FUCA2, GALNT18, GANAB, GAS6, GC, GGH, GLIPR2, GNPTG, GP1BA, GP5, GPI, GPLD1, GPNMB, GPT, GPX3, GRIN1, GRIP1, GRN, GSN, GSR, GSTA1, GSTO1, H3C12, H4C16, H6PD, HABP2, HBA2, HBB, HBD, HBE1, HBG1, HES2, HGFAC, HLA-A, HLA-C, HP, HPD, HPR, HPSE, HPX, HRG, HRNR, HSP90AA1, HSP90B1, HSPA5, HSPA8, HSPG2, ICAM1, ICAM2, ICAM3, ICOSLG, IGDCC4, IGF2, IGF2R, IGFALS, IGFBP2, IGFBP3, IGFBP4, IGFBP5, IGFBP6, IGFBP7, IGLL1, IGLL5, IL1RAP, IL6ST, INHBE, IQCF3, ISLR, ITGA2B, ITGB1, ITIH1, ITIH2, ITIH3, ITIH4, ITLN1, ITM2B, JCHAIN, JPT2, JUP, KAT6B, KCNG1, KIT, KLKB1, KNG1, KPLCE, KPRP, KRT1, KRT10, KRT14, KRT16, KRT17, KRT2, KRT5, KRT6A, KRT75, KRT78, KRT86, KRT9, LAMB1, LAMP1, LBP, LCAT, LCP1, LDHA, LDHB, LECT2, LGALS1, LGALS3BP, LILRA3, LMAN2, LOC102724971, LPA, LRG1, LRP1, LRRC40, LTA4H, LTBP1, LTF, LUM, LYVE1, LYZ, MAN1A1, MAN1C1, MAN2A1, MAPRE2, MARCO, MASP1, MASP2, MBL2, MCAM, MEGF8, MET, MGAT1, MINPP1, MMP2, MMP9, MMRN1, MPO, MRC1, MRC2, MSN, MST1, MTPN, MYH9, NAGLU, NCAM1, NCAM2, NECTIN1, NEO1, NFASC, NID1, NOB1, NOTCH3, NRP1, NUDT6, OAF, OGN, OIT3, OLFM1, ORM1, ORM2, OSMR, P4HB, PARK7, PCDH18, PCOLCE, PCSK9, PCYOX1, PDGFRB, PDIA3, PDLIM1, PEBP4, PEPD, PF4, PFN1, PGLYRP2, PI16, PIGR, PKM, PKP1, PLA2G7, PLG, PLS3, PLTP, PLXDC2, PM20D1, PNPLA8, PODXL, POLR1B, PON1, PON3, POSTN, POTEF, PPBP, PPIA, PRDX1, PRDX2, PRDX6, PRG2, PRG4, PRKCQ, PRNP, PROC, PROS1, PROZ, PSAP, PSD2, PSMA3, PSMA4, PSMB9, PTCD3, PTGDS, PTPRF, PTPRG, PTX3, PVR, PZP, QSOX1, QSOX2, RAB11A, RAD23B, RARRES2, RBP4, RECK, REG1A, RNASE1, RNASE4, ROR1, RPP38, RSU1, S100A6, S100A7, S100A8, S100A9, SAA1, SAA2, SAA4, SACK1E, SCG3, SCGB3A2, SELENBP1, SELENOP, SELL, SEPTIN7, SERPINA1, SERPINA10, SERPINA11, SERPINA3, SERPINA4, SERPINA5, SERPINA6, SERPINA7, SERPINC1, SERPIND1, SERPINF1, SERPINF2, SERPING1, SFI1, SFTPB, SH3BGRL3, SHBG, SIRPA, SLC25A45, SOD3, SPARC, SPARCL1, SPDYE4, SPG11, SPICE1, SPP1, SPP2, SSC5D, ST3GAL6, ST6GAL1, TAGLN2, TALDO1, TF, TFIP11, TFRC, TGFBI, TGM3, THBS1, THBS4, TIGD7, TIMD4, TIMP1, TKT, TLN1, TMSB10, TMSB4X, TNC, TNXB, TPM4, TRAPPC1, TRHDE, TROAP, TRPC6, TSKU, TTN, TTR, TUBA1A, TXN, TXNDC5, UBB, UMOD, VASN, VASP, VCAM1, VCL, VNN1, VSIG4, VTN, VWF, WASHC4, WDR1, WRAP73, YES1, YWHAE, YWHAZ, ZBTB5, ZNF318, ZNF350, ZNF558
